Paper: PMC4237426
Gene lists read by software from the paper's tables and supplementary files (Rummagene). Names were converted to human gene symbols, whatever the organism studied; row order is not kept.

Column: pone.0113427.pdf-2-Symbol; pone.0113427.pdf-3-Symbol
Genes (13): IFNB1 TNFRSF10B ADGRB1 SESN2 CDKN1A ESR1 EGR1 PCBP4 BTG2 WT1 GADD45A HK2 TNF

Column: pone.0113427.s004.xls-Gene_Table-Unnamed_3; pone.0113427.s004.xls-Average_Ct-Unnamed_1; pone.0113427.s004.xls-Average_Delta_Ct-Unnamed_1; pone.0113427.s004.xls-2_-Avg_Delta_Ct-Unnamed_1; pone.0113427.s004.xls-Fold_Change-Unnamed_1; and 58 more
Caption: Gene expression analysis of US28 compared to HEK293. RNA was extracted and expression levels of 84 genes involved in the p53 signaling pathway were analyzed using the p53 RT2 Profiler PCR Array. Raw data and analysis for three biological replicates of 293-US28 cells compared to values for the parent HEK293 cells is shown in this supplementary table.(XLS)  Click here for additional data file
Genes (89): SESN2 GML MLH1 TP63 TRAF2 EGR1 PRC1 EI24 TNF RPRM BCL2 HDAC1 PCBP4 TNFRSF10B BRCA2 FASLG CDC25A CCNH ADGRB1 WT1 SIRT1 CDKN2A DNMT1 TNFRSF10D XRCC5 PPM1D MYC RELA TSC1 GAPDH CRADD B2M PTEN RPL13A APAF1 CDKN1A MCL1 MDM2 BCL2A1 HK2 E2F3 BRCA1 CASP9 NFKB1 CDK4 IGF1R ATM HPRT1 TP73 TP53BP2 FOXO3 SIAH1 NF1 TADA3 SESN1 CDC25C CCNG2 CHEK2 BID FADD ATR CCNE2 E2F1 ACTB TP53 IL6 KAT2B MDM4 PTTG1 RB1 CCNB2 KRAS BTG2 PIDD1 TP53AIP1 MYOD1 CHEK1 GADD45A BAX ESR1 IFNB1 BIRC5 PCNA CASP2 JUN STAT1 MSH2 CDK1 PRKCA
